Source: Rummagene, which extracts columns of genes from supplementary tables. Genes are given as human symbols even where the study used another organism, and not in the table's order.

Genes (43): ACTA2, ADIPOQ, AQP4, BGN, C1R, CCL19, CCN2, CD3E, CDH11, COL1A1, COL1A2, COL3A1, COL5A1, COL5A2, COL6A1, COL6A3, COL8A2, CTSK, CXCL12, DPYSL3, FABP4, FBN1, GAP43, GAS1, GFAP, GREM1, HSPB6, HTRA1, IGF1, IGFBP4, KRT14, LUM, MFAP4, MFAP5, MMP2, POSTN, PRRX1, SERPINF1, SPARC, SPON1, SULF1, VCAN, ZNF226
Column: ECAM2022-7812218.pdf-1-2

Genes (14): BLVRA, COXFA4, ENOPH1, GLOD4, ISY1, KNOP1, PDIK1L, PI4K2B, PITPNB, PLK2, SART3, SNRPD3, TMEM87B, TSLIG1
Column: ECAM2022-7812218.pdf-2-PCGF6

Paper: PMC9391117
